Paper: PMC5606880
Source: Rummagene, which extracts columns of genes from supplementary tables. Genes are given as human symbols even where the study used another organism, and not in the table's order.

Column: ECE3-7-7161-s001.xlsx-Table_S5-Unnamed_10
Caption: sequences left ~341 million trimmed paired‐end reads that were used for further analysis (Table **S1**)  Click here for additional data file
Genes (120): ACTA1 ACTN2 ANKRD9 ASPG C1QTNF4 C1orf198 CABIN1 CARD9 CBR1 CBX4 CCDC85B CD36 CDC42EP5 CDCA4 CEBPA CEBPD CENPW CEP131 CEP170B CFD CHCHD10 CLEC4G COL5A1 COL7A1 COPZ2 COX6A2 CRACR2B CYS1 DDC DES EML3 ENGASE ERF EXOSC6 FAM53A FCGRT G0S2 GAS1 GLI4 GPX1 GTPBP6 H2AJ H2AX HIC1 HNRNPU HTRA3 IER5L IL16 INAVA INKA1 ITGA6 JAG2 JUND KIF26A KLC3 KLF2 LRRC45 MACROD1 MAFF MAPKAPK5 MEGF6 METTL9 MGMT MIF MRPL41 MXD4 MXRA8 NAV1 NDUFAF8 NELFA NUDT14 OGFR PAXX PEX39 PHLDA2 PHLDA3 PIGU PIM3 PLEC PLXNB1 POLDIP2 PPP1R13L PPP1R9B PTP4A1 PTP4A3 PYCARD PYDC1 RAPGEFL1 RNF225 RSBN1 S100A7 SCRIB SEMA3F SH2B2 SIGLEC10 SIVA1 SLC71A2 SLN SMPD3 SOX18 SREBF1 SUSD2 TBX3 TLNRD1 TMEM132A TNFRSF18 TRAPPC5 TRIR TSSC4 TTC9 UBALD2 UBE2S UQCRFS1 UQCRH YWHAH ZNF304 ZNF367 ZNF551 ZNF703 ZNHIT2

Column: ECE3-7-7161-s001.xlsx-Table_S5-Unnamed_11
Caption: sequences left ~341 million trimmed paired‐end reads that were used for further analysis (Table **S1**)  Click here for additional data file
Genes (124): ACTA1 ACTN2 ANKRD9 ASPG C1QTNF4 C1orf198 CABIN1 CARD9 CBR1 CBX4 CCDC85B CD36 CDC42EP5 CDCA4 CEBPA CEBPD CENPW CEP131 CEP170B CFD CHCHD10 CLEC4G COL5A1 COL7A1 COPZ2 COX6A2 CRACR2B CYS1 DDC DES EML3 ENGASE ERF EXOSC6 FAM53A FCGRT G0S2 GAS1 GLI4 GPX1 GTPBP6 H2AJ H2AX HIC1 HLA-A HNRNPU HTRA3 IER5L IL16 INAVA INKA1 ITGA6 JAG2 JUND KIF26A KLC3 KLF2 LRRC45 MACROD1 MAFF MAPKAPK5 MBOAT7 MEGF6 METTL9 MGMT MIF MRPL41 MXD4 MXRA8 NAV1 NDUFAF8 NELFA NUDT14 OGFR PAXX PEX39 PHLDA2 PHLDA3 PIGU PIM3 PLCH2 PLEC PLXNB1 POLDIP2 PPP1R13L PPP1R9B PTP4A1 PTP4A3 PYCARD PYDC1 RAPGEFL1 RNF225 RSBN1 S100A7 SCRIB SEMA3F SH2B2 SIGLEC10 SIVA1 SLC67A1 SLC71A2 SLN SMPD3 SOX18 SREBF1 SUSD2 TBX3 TLNRD1 TMEM132A TNFRSF18 TRAPPC5 TRIR TSSC4 TTC9 UBALD2 UBE2S UQCRFS1 UQCRH YWHAH ZNF304 ZNF367 ZNF551 ZNF703 ZNHIT2

Column: ECE3-7-7161-s002.xlsx-Database_S9-Unnamed_4
Caption: Transcripts identified as significant are listed in searchable.xlsx databases (Tables S1‐6 and **S7‐14**)  Click here for additional data file
Genes (874): A4GNT AAGAB ABCA12 ABCA4 ABCA9 ABCB11 ABCB7 ABCC10 ABCD3 ABTB1 ACAD9 ACKR4 ACOT8 ACSL1 ACSM1 ACSM3 ADARB1 ADCYAP1 ADGRB2 ADGRG2 ADGRV1 ADH7 ADM AFF1 AFG1L AGPAT1 AHSG AK4 AKR1E2 ALDH3A1 ALDH6A1 ALG3 ALG6 ALKBH6 ALOX15 ANAPC5 ANG ANGPT1 ANK3 ANKRD1 ANKRD50 AOPEP AOX1 APBB3 APOBEC3A APOBEC3B APOBEC3D APOL1 APOL2 APOO APTX AQP2 ARHGAP11A ARL11 ARL5C ARMC8 ASPRV1 ASTE1 ATAD2B ATF3 ATG14 ATG4A ATG4C ATG7 ATP13A4 ATP2B1 ATPSCKMT AUNIP AXIN2 B3GALT2 B3GNT2 BAG3 BAMBI BANF1 BARD1 BBS1 BCAS3 BCAT1 BEST2 BIRC2 BLK BMP2 BMS1 BNIP3 BRIP1 BTN3A3 BTRC C11orf16 C14orf93 C15orf61 C1GALT1 C1orf210 C1orf216 C2CD4A C2orf69 C2orf80 C3AR1 CA10 CA9 CAB39L CACNG4 CAD CALCOCO1 CALM2 CASP5 CAVIN1 CBX4 CCDC146 CCDC15 CCDC159 CCDC167 CCDC77 CCDC86 CCL1 CCL18 CCL21 CCN1 CCNJ CCS CD163 CD248 CD7 CDC20 CDC25A CDC42EP4 CDCA5 CDCA7L CDH3 CDIP1 CDK1 CDK2AP2 CDKAL1 CECR2 CELA1 CEP20 CEP85L CEP97 CERS3 CETN3 CFAP45 CFP CHD1 CHEK2 CHKA CHRDL1 CHRNA2 CHRND CIMIP2B CISH CKAP2 CLCF1 CLCN5 CLDN34 CLEC1A CLEC7A CLIC2 CLK1 CMSS1 CMTM3 CNKSR2 CNPY4 COA3 COG4 COIL COL2A1 COL5A3 COL6A5 COLQ COMMD10 COMMD6 CORO6 COX6B1 CPA3 CPEB2 CREBRF CRHBP CRISP2 CRLF1 CROCC2 CRTAC1 CRY2 CRYL1 CRYZL1 CSRNP1 CSRNP2 CTNNBL1 CTRC CTRL CTSS CTTNBP2 CUL2 CWC27 CXCL6 CXCL9 CYB5B CYP1A1 CYP1B1 CYP2A13 CYP2J2 CYP4V2 CYP4X1 CYP7A1 DACT1 DAPK1 DARS1 DARS2 DBT DCTD DCTN6 DDO DEPTOR DGUOK DHODH DHRS4 DLG2 DLL1 DLL4 DLX3 DLX5 DLX6 DMAC1 DMAC2 DMAP1 DMRT3 DNAJB1 DNAJC11 DNAJC16 DNAJC17 DNAJC24 DNASE1L3 DNM1 DPF3 DPH6 DRC2 DRC9 DSC3 DSG1 DSN1 DTL DUS2 DYNC2LI1 DYNLRB2 DYRK2 DZIP3 E2F8 EARS2 EBI3 EFNA5 EGFLAM EHHADH ELMOD2 ELOVL3 ELOVL6 ELP3 ELP6 EMC2 ENOSF1 EPHA2 EPHB2 EPHX1 ERC2 EREG ERG ETNK1 ETV2 EVC EVPL FAM107B FAM124A FAM13A FAM174C FAM81A FANCC FANCG FARSB FASLG FASTKD1 FBLIM1 FBXL16 FBXO2 FBXO30 FCAMR FCSK FERRY3 FGF11 FGF18 FGL2 FIG4 FKBP10 FMO2 FOSB FOXN1 FOXRED1 FRMD6 FTSJ3 FZD1 FZD7 GADD45B GADD45G GALC GALK2 GALNT15 GARIN4 GARNL3 GATA1 GATB GATM GBP1 GBP4 GBP6 GFM1 GFM2 GGNBP2 GIMAP7 GJA4 GJB2 GJB3 GJB4 GMPR2 GNA13 GNAL GPATCH1 GPD1L GPT2 GRB7 GRTP1 GSDMA GSDMC GSDME GTF2I GUCY2C GULP1 H1-6 HACD2 HDAC8 HEATR5B HEPACAM2 HERC6 HESX1 HLA-B HLA-C HMGCR HMGCS2 HMGXB4 HOXA2 HP HPGDS HS3ST1 HS3ST3B1 HSD11B2 HSD17B2 HSDL2 ICOSLG ID1 ID2 IDH3B IDO1 IDS IER5 IER5L IFI35 IFT172 IFT22 IFT56 IFT81 IFT88 IL13RA2 IL18BP IL1A INTS4 INTS9 IQCN IQGAP2 IRF1 IRF2BP2 IRS1 IRX5 ITGB3 ITPRIP JAKMIP2 JAKMIP3 JARID2 JPH2 JUNB JUP KATNIP KBTBD8 KCNC4 KCNJ2 KCNK7 KCTD15 KIF15 KIF18A KIF18B KIF1A KIFAP3 KITLG KLF3 KLF4 KLHL11 KLHL13 KLHL24 KLHL36 KLK13 KRAS KRT1 KRT4 KRT77 KRT8 LAD1 LAIR2 LARP4B LARS1 LCA5 LDLR LIN52 LINS1 LMBRD2 LOXL3 LPIN1 LRCH1 LRIT3 LRRC15 LRRC66 LRRC74A LSM5 LSMEM1 LUZP1 LYG1 LYPLAL1 LYSMD1 LYZ MACIR MAFF MAJIN MAML3 MAP1B MAPK8IP1 MATN4 MCM3 MCM4 MCM6 MCMDC2 MCPH1 MDN1 MED19 MED28 MED6 METAP1D METRNL METTL14 METTL6 MGP MICU2 MIDEAS MIDN MIER2 MISP3 MKNK2 MKS1 MLH1 MME MMP1 MMP27 MMP28 MMP3 MMP7 MMS19 MNAT1 MND1 MOB3B MORC2 MPEG1 MPI MPP2 MRC1 MROH2A MRPL27 MRPS22 MRPS27 MS4A8 MSS51 MT1F MT1G MTBP MTFR2 MUC15 MYC MYF6 MYLIP MYO1A NCK2 NCR3 NDST2 NEK2 NEK6 NFIL3 NFKBIA NGB NGEF NIBAN2 NIM1K NIPAL4 NME7 NMT1 NMT2 NOL8 NOP10 NOS2 NOTCH3 NOX1 NPAS4 NR1H2 NR4A1 NR4A2 NRG1 NRP1 NRROS NSMCE2 NSUN3 NUBPL NUDT11 NUDT13 NUDT5 NUDT7 NUFIP2 NUP37 NUSAP1 NVL OARD1 OBI1 OGT ORC3 OSGIN1 OTOR P2RY1 P2RY6 P3H4 PAAF1 PABIR2 PABPN1 PAFAH2 PAGE3 PALS1 PAN2 PAQR9 PARK7 PBDC1 PCCB PCDH17 PCDH18 PCNX4 PCSK1 PCTP PDCD11 PDCL3 PDE1B PDE4B PDGFA PDPN PDSS2 PEF1 PELI1 PER2 PFAS PGAP1 PHOSPHO1 PIBF1 PIK3C3 PIN4 PITPNM3 PLA2G2A PLAUR PLK2 PM20D2 PNLIPRP3 POLR1A POP1 PPARA PPARGC1B PPCDC PPEF2 PPIH PPL PPM1D PPP1R14C PPP1R36 PPP2R5A PRDM15 PRDX3 PRELP PRICKLE1 PRIM1 PRIM2 PRMT1 PRMT3 PRMT5 PRMT9 PRR19 PRR3 PRUNE2 PSENEN PSMD10 PSPN PTPRR PUS10 PXDC1 QPCT QTGAL QTRT1 RAB11FIP1 RAB39A RABL3 RAD51C RAPH1 RARS2 RASD1 RASL11A RASSF6 RASSF9 RBBP8NL RBBP9 RBFA RBX1 RECQL RFTN1 RGMB RGS2 RGSL1 RHBDD1 RHOB RIDA RIMBP3C RIPK3 RNASE4 RNASE6 RNF144B RNF19A RNF19B RNF5 ROR1 RPA2 RPF2 RPP30 RPS6KB2 RRP7A RSAD2 RSBN1 RTCB RTN4IP1 RUVBL1 RXFP1 RYBP S100A16 S100A7 S100A7A SAAL1 SACK1B SACK1C SAMHD1 SAMSN1 SAMTOR SAT1 SCFD2 SCGB2A2 SCML2 SCN4A SDC3 SDC4 SDCBP2 SEC14L4 SEMA3E SEMA4B SEPTIN2 SERPINB1 SERPINB12 SESN1 SETBP1 SETDB1 SFXN2 SH3BP1 SH3RF2 SH3TC2 SHB SHISA2 SIRPG SIX2 SKAP2 SKIC3 SLAMF1 SLAMF7 SLC1A6 SLC25A25 SLC25A38 SLC25A45 SLC28A3 SLC35A4 SLC3A1 SLC5A1 SLC5A3 SLC6A20 SLC7A1 SLC7A6 SLC9A3 SLCO2B1 SLF1 SLIT2 SLITRK6 SMU1 SMUG1 SMYD4 SNAPC1 SNX1 SNX30 SOCS3 SOWAHC SOX5 SPAG7 SPAG8 SPATC1L SPICE1 SPOP SPRY1 SPTLC3 SRBD1 SRFBP1 SRPK3 SRPX2 SRSF3 SSMEM1 STARD13 STEAP1 STEEP1 STK32A STMN4 STPG1 STRA6 STX19 STX1B SYN1 SYNE4 SYNGAP1 SZT2 TACC1 TADA1 TADA2A TAF1L TAF4B TAMALIN TANGO2 TANGO6 TARM1 TBC1D32 TBC1D8B TCIM TDRD10 TENT5A TENT5B TENT5C TERT TES TET2 TFAP2E TFCP2L1 TFEC TGM2 THADA THAP12 THRSP THSD4 TIMM10 TIMM10B TIMM21 TIPE1 TIPE3 TLE6 TLR7 TM2D1 TMC2 TMEM209 TMEM255A TMEM51 TMEM54 TMPRSS11A TMPRSS11B TMPRSS11F TMTC2 TNFAIP3 TNFRSF12A TNFRSF14 TNFRSF21 TNIP3 TOB1 TOB2 TOMM20L TOP2A TOP6BL TOX3 TP53BP1 TRA2B TREM1 TRIM2 TRIM69 TRMT2B TRMT9B TSEN2 TSPAN15 TSSK1B TTC36 TTC5 TTF2 TTI1 TTLL4 TTLL9 TUFM TULP2 TWNK UBA6 UBE2D1 UBE2QL1 UFSP2 UGT1A6 UGT1A8 UTP6 VGLL3 VIPAS39 VMA12 VPS11 VPS33A VPS35L VPS41 VPS45 VPS50 VWA5B1 WARS2 WDR19 WDR41 WNT16 WWC1 XDH XK ZBED6 ZBTB2 ZBTB26 ZBTB7C ZC3H12C ZC4H2 ZCCHC7 ZCWPW1 ZDHHC4 ZEB1 ZFAT ZFP62 ZFPM1 ZFPM2 ZKSCAN5 ZNF10 ZNF287 ZNF410 ZNF438 ZNF462 ZNF503 ZNF511 ZNF551 ZNF608 ZNF644 ZNF652 ZNF703 ZNF791 ZNF81 ZNF821 ZNF827 ZRANB3 ZWILCH

Column: ECE3-7-7161-s002.xlsx-Database_S9-Unnamed_5
Caption: Transcripts identified as significant are listed in searchable.xlsx databases (Tables S1‐6 and **S7‐14**)  Click here for additional data file
Genes (856): A4GNT AAGAB ABCA12 ABCA4 ABCA9 ABCB11 ABCB7 ABCC10 ABCD3 ABTB1 ACAD9 ACKR4 ACOT8 ACSL1 ACSM1 ACSM3 ADARB1 ADCYAP1 ADGRB2 ADGRG2 ADGRV1 ADH7 ADM AFF1 AFG1L AGPAT1 AHSG AK4 AKR1E2 ALDH3A1 ALDH6A1 ALG3 ALG6 ALKBH6 ALOX15 ANAPC5 ANG ANGPT1 ANK3 ANKRD1 ANKRD50 AOX1 APBB3 APOBEC3A APOBEC3B APOBEC3D APOL1 APOL2 APOO APTX AQP2 ARHGAP11A ARL11 ARL5C ARMC8 ASPRV1 ASTE1 ATAD2B ATF3 ATG14 ATG4A ATG4C ATG7 ATP13A4 ATP2B1 ATPSCKMT AUNIP AXIN2 B3GALT2 B3GNT2 BAG3 BAMBI BANF1 BARD1 BBS1 BCAS3 BCAT1 BEST2 BIRC2 BLK BMP2 BMS1 BNIP3 BRIP1 BTN3A3 BTRC C1GALT1 C2CD4A C3AR1 CA10 CA9 CAB39L CACNG4 CAD CALCOCO1 CALM2 CASP5 CAVIN1 CBX4 CCDC146 CCDC15 CCDC159 CCDC167 CCDC77 CCDC86 CCL1 CCL18 CCL21 CCN1 CCNJ CCS CD163 CD248 CD7 CDC20 CDC25A CDC42EP4 CDCA5 CDCA7L CDH3 CDIP1 CDK1 CDK2AP2 CDKAL1 CECR2 CELA1 CEP20 CEP85L CEP97 CERS3 CETN3 CFAP45 CFP CHD1 CHEK2 CHKA CHRDL1 CHRNA2 CHRND CIMIP2B CISH CKAP2 CLCF1 CLCN5 CLDN34 CLEC1A CLEC7A CLIC2 CLK1 CMSS1 CMTM3 CNKSR2 CNPY4 COA3 COG4 COIL COL2A1 COL5A3 COL6A5 COLQ COMMD10 COMMD6 CORO6 COX6B1 CPA3 CPEB2 CREBRF CRHBP CRISP2 CRLF1 CROCC2 CRTAC1 CRY2 CRYL1 CRYZL1 CSRNP1 CSRNP2 CTNNBL1 CTRC CTRL CTSS CTTNBP2 CUL2 CWC27 CXCL6 CXCL9 CYB5B CYP1A1 CYP1B1 CYP2A13 CYP2J2 CYP4V2 CYP4X1 CYP7A1 DACT1 DAPK1 DARS1 DARS2 DBT DCTD DCTN6 DDO DEPTOR DGUOK DHODH DHRS4 DLG2 DLL1 DLL4 DLX3 DLX5 DLX6 DMAC1 DMAC2 DMAP1 DMRT3 DNAJB1 DNAJC11 DNAJC16 DNAJC17 DNAJC24 DNASE1L3 DNM1 DPF3 DPH6 DRC2 DRC9 DSC3 DSG1 DSN1 DTL DUS2 DYNC2LI1 DYNLRB2 DYRK2 DZIP3 E2F8 EARS2 EBI3 EFNA5 EGFLAM EHHADH ELMOD2 ELOVL3 ELOVL6 ELP3 ELP6 EMC2 ENOSF1 EPHA2 EPHB2 EPHX1 ERC2 EREG ERG ETNK1 ETV2 EVC EVPL FAM107B FAM124A FAM13A FAM81A FANCC FANCG FARSB FASLG FASTKD1 FBLIM1 FBXL16 FBXO2 FBXO30 FCAMR FCSK FGF11 FGF18 FGL2 FIG4 FKBP10 FMO2 FOSB FOXN1 FOXRED1 FRMD6 FTSJ3 FZD1 FZD7 GADD45B GADD45G GALC GALK2 GALNT15 GARIN4 GARNL3 GATA1 GATB GATM GBP1 GBP4 GBP6 GFM1 GFM2 GGNBP2 GIMAP7 GJA4 GJB2 GJB3 GJB4 GMPR2 GNA13 GNAL GPATCH1 GPD1L GPT2 GRB7 GRTP1 GSDMA GSDMC GSDME GTF2I GUCY2C GULP1 H1-6 HACD2 HDAC8 HEATR5B HEPACAM2 HERC6 HESX1 HLA-B HLA-C HMGCR HMGCS2 HMGXB4 HOXA2 HP HPGDS HS3ST1 HS3ST3B1 HSD11B2 HSD17B2 HSDL2 ICOSLG ID1 ID2 IDH3B IDO1 IDS IER5 IER5L IFI35 IFT172 IFT22 IFT56 IFT81 IFT88 IL13RA2 IL18BP IL1A INTS4 INTS9 IQCN IQGAP2 IRF1 IRF2BP2 IRS1 IRX5 ITGB3 ITPRIP JAKMIP2 JAKMIP3 JARID2 JPH2 JUNB JUP KATNIP KBTBD8 KCNC4 KCNJ2 KCNK7 KCTD15 KIF15 KIF18A KIF18B KIF1A KIFAP3 KITLG KLF3 KLF4 KLHL11 KLHL13 KLHL24 KLHL36 KLK13 KRAS KRT1 KRT4 KRT77 KRT8 LAD1 LAIR2 LARP4B LARS1 LCA5 LDLR LIN52 LINS1 LMBRD2 LOXL3 LPIN1 LRCH1 LRIT3 LRRC15 LRRC66 LRRC74A LSM5 LSMEM1 LUZP1 LYG1 LYPLAL1 LYSMD1 LYZ MAFF MAML3 MAP1B MAPK8IP1 MATN4 MCM3 MCM4 MCM6 MCMDC2 MCPH1 MDN1 MED19 MED28 MED6 METAP1D METRNL METTL14 METTL6 MGP MICU2 MIDEAS MIDN MIER2 MKNK2 MKS1 MLH1 MME MMP1 MMP27 MMP28 MMP3 MMP7 MMS19 MNAT1 MND1 MOB3B MORC2 MPEG1 MPI MPP2 MRC1 MROH2A MRPL27 MRPS22 MRPS27 MS4A8 MSS51 MT1F MT1G MTBP MTFR2 MUC15 MYC MYF6 MYLIP MYO1A NCK2 NCR3 NDST2 NEK2 NEK6 NFIL3 NFKBIA NGB NGEF NIBAN2 NIM1K NIPAL4 NME7 NMT1 NMT2 NOL8 NOP10 NOS2 NOTCH3 NOX1 NOX5 NPAS4 NR1H2 NR4A1 NR4A2 NRG1 NRP1 NRROS NSMCE2 NSUN3 NUBPL NUDT11 NUDT13 NUDT5 NUDT7 NUFIP2 NUP37 NUSAP1 NVL OARD1 OBI1 OGT ORAI1 ORC3 OSGIN1 OTOR P2RY1 P2RY6 P3H4 PAAF1 PABIR2 PABPN1 PAFAH2 PAGE3 PALS1 PAN2 PAQR9 PARK7 PBDC1 PCCB PCDH17 PCDH18 PCNX4 PCSK1 PCTP PDCD11 PDCL3 PDE1B PDE4B PDGFA PDPN PDSS2 PEF1 PELI1 PER2 PFAS PGAP1 PHOSPHO1 PIBF1 PIK3C3 PIN4 PITPNM3 PLA2G2A PLAUR PLK2 PM20D2 PNLIPRP3 POLR1A POP1 PPARA PPARGC1B PPCDC PPEF2 PPIH PPL PPM1D PPP1R14C PPP1R36 PPP2R5A PRDM15 PRDX3 PRELP PRICKLE1 PRIM1 PRIM2 PRMT1 PRMT3 PRMT5 PRMT9 PRR19 PRR3 PRUNE2 PSENEN PSMD10 PSPN PTPRR PUS10 PXDC1 QPCT QTGAL QTRT1 RAB11FIP1 RAB39A RABL3 RAD51C RAPH1 RARS2 RASD1 RASL11A RASSF6 RASSF9 RBBP8NL RBBP9 RBFA RBX1 RECQL RFTN1 RGMB RGS2 RGSL1 RHBDD1 RHOB RIDA RIMBP3C RIPK3 RNASE4 RNASE6 RNF144B RNF19A RNF19B RNF5 ROR1 RPA2 RPF2 RPP30 RPS6KB2 RRP7A RSAD2 RSBN1 RTCB RTN4IP1 RUVBL1 RXFP1 RYBP S100A16 S100A7 S100A7A SAAL1 SACK1B SACK1C SAMHD1 SAMSN1 SAT1 SCFD2 SCGB2A2 SCML2 SCN4A SDC3 SDC4 SDCBP2 SEC14L4 SEMA3E SEMA4B SERPINB1 SERPINB12 SESN1 SETBP1 SETDB1 SFXN2 SH3BP1 SH3RF2 SH3TC2 SHB SHISA2 SIRPG SIX2 SKAP2 SKIC3 SLAMF1 SLAMF7 SLC1A6 SLC25A25 SLC25A38 SLC25A45 SLC28A3 SLC35A4 SLC3A1 SLC5A1 SLC5A3 SLC6A20 SLC7A1 SLC7A6 SLC9A3 SLCO2B1 SLF1 SLIT2 SLITRK6 SMU1 SMUG1 SMYD4 SNAPC1 SNX1 SNX30 SOCS3 SOWAHC SOX5 SPAG7 SPAG8 SPATC1L SPICE1 SPOP SPRY1 SPTLC3 SRBD1 SRFBP1 SRPK3 SRPX2 SRSF3 SSMEM1 STARD13 STEAP1 STK32A STMN4 STPG1 STRA6 STX19 STX1B SYN1 SYNE4 SYNGAP1 SZT2 TACC1 TADA1 TADA2A TAF1L TAF4B TAMALIN TANGO2 TANGO6 TARM1 TBC1D32 TBC1D8B TDRD10 TENT5A TENT5B TENT5C TERT TES TET2 TFAP2E TFCP2L1 TFEC TGM2 THADA THAP12 THRSP THSD4 TIMM10 TIMM10B TIMM21 TIPE1 TIPE3 TLE6 TLR7 TM2D1 TMC2 TMEM209 TMEM255A TMEM51 TMEM54 TMPRSS11A TMPRSS11B TMPRSS11F TMTC2 TNFAIP3 TNFRSF12A TNFRSF14 TNFRSF21 TNIP3 TOB1 TOB2 TOMM20L TOP2A TOX3 TP53BP1 TRA2B TREM1 TRIM2 TRIM69 TRMT2B TRMT9B TSEN2 TSPAN15 TSSK1B TTC36 TTC5 TTF2 TTI1 TTLL4 TTLL9 TUFM TULP2 UBA6 UBE2D1 UBE2QL1 UFSP2 UGT1A6 UGT1A8 UTP6 VGLL3 VIPAS39 VMA12 VPS11 VPS33A VPS41 VPS45 VPS50 VWA5B1 WARS2 WDR19 WDR41 WNT16 WWC1 XDH XK ZBED6 ZBTB2 ZBTB26 ZBTB7C ZC3H12C ZC4H2 ZCCHC7 ZCWPW1 ZDHHC4 ZEB1 ZFAT ZFP62 ZFPM1 ZFPM2 ZKSCAN5 ZNF10 ZNF287 ZNF410 ZNF438 ZNF462 ZNF503 ZNF511 ZNF551 ZNF608 ZNF644 ZNF652 ZNF703 ZNF791 ZNF81 ZNF821 ZNF827 ZRANB3 ZWILCH
